Gene lists read by software from the paper's tables and supplementary files (Rummagene). Names were converted to human gene symbols, whatever the organism studied; row order is not kept.

Genes (9): ANGPTL4, CMIP, CETP, MVK, ZNF648, LIPC, ABCA1, GALNT2, SCARB1
Column: jlrm079822.nxml--Gene
Caption: some of the loci were previously implicated either directly or indirectly to HDL metabolism (**Table 2**)  Nine SNPs used in polygenic trait scoreZNF648GALNT2ABCA1MVKSCARB1LIPCCETPCMIPANGPTL4

Paper: PMC5665671
